Paper: PMC8424959
Gene lists read by software from the paper's tables and supplementary files (Rummagene). Names were converted to human gene symbols, whatever the organism studied; row order is not kept.

Column: 12885_2021_Article_8734.nxml--Unnamed_0
Caption: analyzed using the ΔΔCT method. Primer sets used for qRT-PCR are listed in Table **1**  The primer sequences used in the current studyGapdhΒ-actinTNF-αTGF-βIL-6IL-10IL-17CD3dITKNFATC3NFATC4FOXO1FOXP3PD-1NQO1C-myc
Genes (9): FOXO1, FOXP3, IL10, IL17A, IL6, ITK, NFATC3, NFATC4, NQO1
